Gene lists read by software from the paper's tables and supplementary files (Rummagene). Names were converted to human gene symbols, whatever the organism studied; row order is not kept.

Genes (39): AKT1 TP53 HRAS KNSTRN RB1 GNAQ EZH2 NRAS NF1 BRAF TERT MAP2K1 IDH1 WHR1 DDX3X EIF1AX PTEN PIK3CA AKT3 BAP1 MET KIT ARID2 MAP2K2 EGFR MAPK13 FBXW7 RAF1 CDK4 KRAS AKT2 CTNNB1 STK11 PDGFRA CDKN2A RAC1 GNA11 SF3B1 PPP6C
Column: PCMR-33-480-s001.xls-Supplementary_Table_1-TABLE_S1_Genes_sequenced_using_deep_targeted_sequencing
Caption: Ultra‐deep sequencing of selected genes (Table **S1**)  Click here for additional data file

Genes (1475): ATG4C IFIH1 ABCB4 PASK CAPN9 ZNF345 RNF169 HSF4 SIX3 FAM180A MAPK4 GALNT15 DGKK LPAR3 HOOK1 NGRN TAAR1 PTCH1 FGFR2 COL11A2 PER1 CCDC116 CNOT9 SMTN ADAMTS16 RPTOR PRB4 EYA1 GPR37 CHPF2 VPS13D AGFG1 HOXB5 ZFYVE26 UBE4B SLC44A5 PFDN6 DEFB125 SLC4A5 TIAM2 ZNF512B SCGN ACSS3 NT5C1A GRIPAP1 ELAVL1 TIPARP NUP37 HS3ST4 SNU13 IGFN1 HTT CSMD3 MRGPRX1 ARMCX4 MASP1 NTRK1 IL31RA CR2 FOXN1 DNAJC19 NCAM1 PKHD1L1 STAP2 EIF4EBP1 TRPV4 TNK2 ITPRID1 NBEAL2 ADAM18 GUCY2C BBS9 CLEC4C DPP10 PLS1 KLK12 MGST2 CMYA5 TMC1 C9orf72 KIF18B DNHD1 AGR3 TRIM2 TMEM94 CCDC73 OR12D2 SLC6A2 MROH5 NPR3 ZNF462 GLI1 UTP20 NXPE3 USP54 NLRP5 NEURL1 STC1 EXOC1 PJA1 SEC11A SRC CDH9 CFHR4 MTBP PNPLA6 ENPP7 FAM149B1 QRFP SLC38A10 TMEM40 SMARCAL1 OTOA KCNMB1 ARHGAP32 ANHX CCDC181 ANKS1B PLA2G4A EP400 DDO ZNF628 ZNF300 TLR4 ERI1 NOS1AP MPZL2 COL28A1 PSMF1 APOA4 SPARCL1 USP6 RFX8 GHSR EXO1 OR51G2 KRTAP24-1 MSR1 P2RY11 LAMC2 PASD1 GRIK4 CUBN C11orf24 STYK1 SLAMF9 FAT3 C1QC CAST CHD9 RGMA TP53 ASH1L PON2 SLC9B2 TANC1 OXT CHD6 RIC1 CES3 PGD MAST4 ERVMER34-1 SETX PRR36 MYLK3 PROX1 GJA8 DPYD EMILIN3 LRRC31 PPP1R13L PCNX3 VSX2 CEP170 WDFY4 SLC16A5 TDRD1 COL4A5 PWWP2B COX5B LUZP2 HECW1 C1orf167 SLCO4C1 OSGIN2 LAT TEX15 RGPD4 MYLK4 DNAH10 CACNA2D3 GJD4 CNTNAP5 CCNL2 MAMSTR URGCP TOPBP1 EMB CARD11 ABHD11 ZNF331 SEMA6A BUB1 ADAMTS20 ATP10B KATNB1 CDC45 GDAP2 GNA12 PRG4 INSYN2B FAM135B SLC24A2 SLC22A5 KRT71 SP110 PALM3 CLBA1 CD163L1 PLCD1 KIF26B ASIC4 CBX2 OBSCN FNTB KRT1 SLC25A18 DNAH5 P4HA1 HJV CCDC43 FILIP1 TMC8 BCL11A OR5AP2 ALAS2 KAT8 PLXNA4 HSPA4 RESF1 OR5K2 COL3A1 SART3 NTRK3 CD248 UGT2B10 OR4D6 ARAP3 TTLL8 AGBL1 HEYL ORAI1 BMP10 A1CF PKP1 ZNF107 PCSK5 NLRP4 NR1H4 INF2 ZNF641 AGO3 PLIN4 DSEL KCND1 CRACDL NF1 GATA1 FAM194C STX1A INTS14 OR2B11 ALDH5A1 DISP2 MYOM2 PHF20 COPS5 CREBBP SCN4A POM121L12 CELA3A TNFSF9 RIMS2 TBC1D8 LOXHD1 RIMBP2 KTN1 FNIP2 CD69 DLEC1 NT5DC4 DMD OR5L1 DNAH17 SHE LIMCH1 TNC DUOX2 CYP4F3 SERPINA9 PNPLA7 CPZ RABEP2 HDAC6 CLIP2 HYLS1 AGBL3 NLRC4 ARFGAP3 ZNF28 MRGPRE KRTAP10-10 KIF27 TSNAXIP1 AP3B1 ANKRD50 CDH12 ABLIM2 MEGF8 NEB EP300 ZNF585A HHIPL2 ZBTB3 DHRS9 GOLGA6L2 PELI3 OR4M1 MAN2A2 ADAMTS19 THRAP3 FHIT RCL1 SLC5A8 SLCO2A1 ARHGAP33 LINS1 ITPR1 DNASE2 ECT2 DDR1 RINL ZNF804A NOL3 USH2A PSD3 CEACAM4 ZSCAN1 ZNF865 SPECC1L TMEM131L FURIN TOGARAM2 FLAD1 EBNA1BP2 ZNF804B IRS1 ADAR GAB1 OIT3 CRYGS GUCY2D CTSG MED22 CAPSL SGK3 CEACAM18 GPC1 ATG16L1 KIF21A UNC80 CACNA1I PAK5 ARHGEF17 TMEM37 BANK1 SMUG1 ASPA DNAH14 ZFHX2 PSMD2 GALNT18 PCDHA7 OR8H1 CHST12 MICAL3 YIF1A FGB NBEAL1 CCNB1 A1BG DAB2IP PLEC RBFOX1 SH2D7 SPOUT1 COL8A2 RYR2 E2F7 IL36R MYL2 RGS6 OR6B2 SPMIP7 ASTN1 THSD1 EXPH5 C11orf98 ZNF831 SLIT3 PPP1R18 DLG4 IDO2 ZFYVE27 CABIN1 MYT1L CACNA1A ADAMTS9 PPM1E ZNF488 PCLO MERTK CFHR1 PCDHA10 S100A7 TMPRSS15 GLDN BTBD8 CFAP20DC PRRC2A NOM1 CHRNB4 OPRM1 SCRIB ARV1 TAS1R1 GTF3C5 KIF21B RASAL3 SAAL1 GAD1 FREM1 NOTCH1 NPHS1 SPTBN1 CPNE4 GPHN OMG DRC1 C9 TMEM200B MEX3A DSCAM PRUNE2 MYH6 KRTAP15-1 NTNG2 CASR IQCN ABCA13 CDKN2B DST ITGA10 BTRC LHFPL6 DSCAML1 SIGLEC10 C6orf163 PROX2 TRPM5 NEUROD4 CHTF18 PRPSAP1 SLC13A5 MEIOSIN FOXO3 MSANTD2 KIAA1549L CFHR5 ITIH2 PCDHGA9 KLF11 AANAT OR4D2 CCDC180 PLA2G4C BSN GAK SPATA31H1 BTG3 SYNPO2 GRM3 MAGEC1 FLT3 PRKCG TPCN1 FATE1 CNNM1 DENND4B NEU1 EEA1 TSHB ADAMTSL1 OXA1L FMN2 AKAP3 ABHD12 PKD1 ARID5A ASPN CATIP RTN1 VPS13B CYYR1 ERP29 KIF13A ST6GALNAC5 TRANK1 IL17RA VWF IL1R2 TMEM200A USP2 LTBP2 SORL1 SMARCC2 GARIN3 APBA3 DRD3 EFCAB6 TEX50 PATL2 ATP1A2 MYH2 ACTN1 OR1L6 CELSR1 KALRN FAM13A ZNF600 PDZD7 SLC6A12 SMARCAD1 HMCN1 OR4A15 TTN RTL1 XDH FSD1 ALG9 EREG DBX2 TRPV3 CDH15 CNBD1 ESRP1 KCP HS3ST2 DOCK10 KCNQ2 LAMA2 DECR1 ZNF726 SPTB GABRB1 TACC3 NAA15 ADCY9 MYOM3 ADAMTS3 ALX4 DTNB CAMSAP1 TRMT6 ZNF333 CAMKK1 MARCHF9 MSH4 PTGIS LDB3 GLCCI1 PPWD1 KNSTRN CLSPN ABI3BP FBN2 ARSF ZSCAN5A ZAP70 PDE1A SDK1 F11 COL11A1 FAM120A ARHGAP45 SAXO2 SERPINA1 IDH1 TENM3 LPO UNC13C ZNF668 CAMSAP3 PIK3CD CAPZA1 RHOH IGF1R TYW1 KDM5B KSR2 CHD5 ZNF629 ANK3 RCBTB1 EPYC KIFC1 TBKBP1 LMNB2 COL8A1 PLCB2 PCDHA13 IVL FGG NEIL2 PAK4 HELQ SHBG CYP4X1 VWA5B2 RUBCN ADRA1D WDR3 MAGI1 SH3YL1 CRYGD LCE1C PTPRT FPGT-TNNI3K RBM6 WSCD1 VN1R5 TDRD9 CDKL1 HSPA12A ANKEF1 CFAP100 MAGEB3 GIMAP1 TMPRSS4 FREM2 BCL2L12 CTXN2 ACADSB SGMS1 TSPAN15 AKAP6 ZGRF1 OR4L1 MAST1 PLXNB1 MLF2 PELO PBLD KMT2A CRACD WNT10B IL12RB1 EEF2 LRRC3C PRB1 SELP AUP1 LRIG1 CHRDL2 KIAA1210 PDIA2 OR4C13 FOXRED1 GTF3C2 TMEM132B FBXL13 EDRF1 JPH1 DNMBP TRIM66 MEIS1 ASCC3 CAND2 LRRFIP1 VPS50 HEATR6 IFNA8 DEF6 LY75-CD302 UBE3B CUZD1 CDH23 ZNF79 BCL2L11 SLC26A9 PRAG1 SOBP PARP10 SPATA21 CORO2B NXPE1 FAM187B NPAS4 MON1A MGAM2 LPCAT3 PIGO PAX7 PLIN1 TMEM183A SLC15A3 RBMXL1 SFXN5 NLRP3 MAN1A2 DLG2 CD8B2 ATXN3 FBXO9 ANAPC1 COL14A1 CTNNA3 TPTE OR2L2 HADHB VSTM4 OR5J2 DYNC1H1 GDF5 SLMAP SCFD1 PCDHA4 LAMB1 PUS1 KDM4B OR2Y1 ITPRID2 STIP1 BMP7 EMC8 LACTBL1 CLEC5A TKTL2 ZNF384 RTL9 FLG CXCL12 DYNC2I1 ADAMTSL4 AK9 PLEKHF2 DHX30 PDCL BCL2L14 DDX23 PTPRH SF3B3 MTMR6 NCLN RAD54B BRINP2 CEMIP RBM34 WNK1 SP8 FBN1 LYZ DSC1 PLEK2 ZNF407 HERPUD2 DLGAP5 LDHB PPRC1 NINJ2 TLE1 POLR2A MYH15 SERPINE3 CDH22 PPP1R9A PKD1L2 CD247 AKAP1 TET3 HECTD4 DNAH12 SLC6A1 GDF10 PAPPA2 RUSC2 MAP1LC3A PLXNB3 NOTUM POTEA CCDC150 LRRC28 TAF7 ZNF780B MMP12 MUC17 MED13L PFKL CHM RBSN CYP19A1 BRIP1 GPR33 NOTCH2 EPHB3 WDR41 ADAM32 KDM8 ATP2A2 RASIP1 ADCY8 CEP164 IL33 CHD7 POLR2G LRRC18 TRRAP LAMA3 SETD5 DEFA4 TAF3 WNT16 TRIB2 ASTN2 KRTAP13-2 PTPRN2 BIRC6 LPCAT2 XYLT2 LRRK1 QTRT2 ADCYAP1 OR2Z1 PIGQ CPS1 DAAM2 ADAMDEC1 S1PR5 FCRL6 DNAH9 OTOL1 DOCK5 SCNN1B SCN3B MAP1S JPH2 KIF3A FKBP11 ADAM33 DLGAP4 WDR73 EPS8L2 SUGCT OCM2 BDKRB1 ERBB4 NIPBL GLIS3 RASAL1 MCF2L2 FBXW10B FSIP2 OR4D1 GOLGA1 ROR1 SPAG9 ZNF768 DPY19L2 OBI1 ANKRD45 IFNL2 KNG1 SPTA1 EYA4 MUC16 SGSM2 USP10 MAP7D3 ZNF491 OR12D1 RBP3 PALD1 PDE5A NUDT6 CLEC10A EGFR ATR LRMDA CTSH FAM234B LRP1B HCK MGAM TNFRSF13B BTBD16 ARHGAP11B COL4A4 ZNF607 OLFM3 IZUMO2 CFAP69 LIG1 HOMER3 ST14 CPAMD8 DNAH8 B3GNT3 TMPRSS11F MYOF TOR4A COL22A1 SPDYE4 EIF4G1 ENDOU TM7SF3 B3GNT2 MAP3K21 PODXL KMT2D PTPN21 SLC4A3 IL17REL ATP1A1 TUFM PHLDB2 CTNND2 DAB1 TLR7 RNASE9 GHRHR EWSR1 MXRA5 SHANK1 PLD5 ZNF410 CD40LG CEP170B CACNA1B NINJ1 ITIH5 DLX6 FAM186B OR51I2 DUSP26 CST11 OR5T1 SCN7A ATN1 EVX2 BDKRB2 ITGA7 DENND1A VWA3B PIM1 PALM SIRT3 SLC13A1 DPRX NBL1 WDR26 ACACB SBF1 CLEC4F FOLH1 FLCN NLRP12 SYNGR2 TBC1D31 LRRC70 CYP4A11 SLFNL1 NWD1 EGLN3 NBEA LMOD2 ADGRE3 LCT MMP9 CLPTM1L COL6A6 UTP15 FBXW10 SACK1H MTNR1A NCKAP5L RYR3 WNT9B NRK CYP2C9 NIPSNAP1 EML5 LRPAP1 KIT LEKR1 THSD7B FLNC LVRN ZNF157 KRT35 TEK ANK2 ITGB3BP ACOX3 SIGLEC5 TEX13C ZNF317 IFT140 AP4B1 INTS13 PPP1R13B TMIE ZKSCAN2 OR1N1 PMCH DENND2B PCDHB2 PIF1 PEX12 RTEL1 NFKB1 SMG1 DNAJC14 KIRREL2 LIMK1 EIF4G2 SUOX RP1 ARHGAP8 CSPG4 PLCG1 TTI1 CCDC141 PCOLCE CRACR2A FAM237A SYNE2 C8orf82 TRPM4 XKR3 TINAG CAMK1 SCN11A SLC25A25 GANAB NCOA5 RASGEF1C SLC47A2 TMC6 ECE2 VPS13C ANG OAS2 PFKFB4 PHACTR2 PYGO2 CCR3 OLIG2 GPAM CSMD1 TSSK1B ACTN4 PPP1R16B VEPH1 ADAM15 ADAM29 FCGBP RARB GRIA4 MRGPRX4 KHDRBS3 PCDHB11 MBOAT1 FZD2 ARSL C4orf17 GLYCTK EFCAB8 GPR153 NANOS1 HMGCLL1 SPAAR IL1RAP CD14 CFAP44 ITGA4 MUC6 SLC25A48 NBR1 SLC25A6 NIT1 AAAS SLC5A12 GAS2 IHO1 QRICH2 C5orf47 LRP2 PCDHB1 SLC15A2 NBAS ZBBX TASOR2 SLC25A29 TSHZ2 STKLD1 SLITRK6 TSPAN10 UBE2Q1 CSMD2 MATN4 MMP13 COG7 IQSEC3 CHRNA3 PTK7 RSPO2 DCHS2 OR14J1 PIP4P1 RPAP1 LOXL2 PTPN5 LRTM3 USP42 LYLDT1 COLQ TCN2 ROGDI OBP2A PCDH12 SMYD3 ZNF572 MLKL A4GALT OR4E2 KCNH2 ADGRF4 NONO SCAF1 NCKAP5 NSUN7 GCLM C10orf71 CNOT12 DDX1 NHSL2 PDE2A APOB FBP1 DNAH3 PLPP4 SLC28A1 PLB1 SDC3 WDR62 PPARGC1B RC3H2 MZF1 GOLGB1 CAMK2N2 XKR4 LILRA1 CCDC146 ATP10A LGI4 ERICH6B OR7D2 SBK3 MAN2B2 ATP2C1 LCN2 TMEM221 PTPRK OSBPL9 KLF4 POLR3A DENND4A RGSL1 MTX3 FASN CHGB MOV10L1 NOBOX MBD5 OR4S1 OR2B6 LRGUK EPHA7 PHRF1 CTBP2 SEL1L3 CTNNB1 CD177 CRHR2 TRAK1 FAM177A1 FRYL ZNF212 HIVEP3 FAM181A MAP2K3 RBM18 STAB2 GLIPR1L2 CNPY3 OR51B4 NEFH ACRBP IGSF1 COL19A1 ALX1 DDAH1 KHNYN CADM2 RMI1 HMCN2 HSF1 MBD3L1 KNL1 ZNF558 CNTN1 HCFC1R1 MCM8 SRCAP STEAP2 ESPN ADAMTSL5 INTS6 C3orf70 C6 ARID4B TAS2R39 AKAP9 BRINP1 USPL1 RMDN2 APBB1 CDH2 PRAMEF2 AMOT CEBPE FRMPD3 PSG7 OR10G9 SPEG OR1E1 SLC24A3 SF3B1 ANKS1A PRCP TLR10 UNC93B1 NECTIN2 POGZ COL27A1 TYK2 RS1 OR5H6 GAPVD1 UBR1 SRRM1 OR6P1 ZNF112 DNMT3L BMPER MACF1 NLRP7 DHX37 OR2D3 TNRC6C APOF LARP4 GRIK1 NPR2 DCLRE1C EPHB4 EME1 CCR2 NELL2 GYPA MIS18BP1 MYO3B CABP4 TRPC7 ATP6V1E2 BCL9 ZNF43 STAT5B FEZ1 PLCH2 LAMB2 ETV7 SPINK7 CCDC91 WFDC5 ZDHHC8 STK36 POU2AF1 FOXM1 SLCO5A1 ZNF441 IKBKE MEP1B EPSTI1 MYH11 MAT1A OGG1 GRXCR2 TMEM71 ARAP2 DROSHA NEXMIF PCIF1 ABCC2 PCDHGC4 SLC15A5 LAMA4 SSC5D ANO3 CSGALNACT1 GPRC6A CHRM4 PLPP2 IRF2 RGS9 TNNT1 GRXCR1 MTRR DNMT3B PAN3 TRIP13 MFSD6 ACSM5 ZBTB34 CCDC88B GRID2 SLC9C1 PDS5A PRAM1 ZAN LRRD1 ALOX15B GPR142 HSF5 PGLYRP3 MUC5B RTTN TNFRSF25 NAA25 LRTM1 SYNJ2 NKTR DHPS ZSCAN21 CLPB OR4D5 MYRIP CIZ1 CYP2C8 STXBP4 CDC42BPB NPAS1 PLD2 PTPRD CACNA1G BMP5 OGDHL ABCA10 PKDREJ SPATA31E1 STXBP2 CD200R1L DCHS1 ITGA5 ZNF18 ESPNL CCDC88C GPR4 ERG RNF19A TPTE2 LCP1 FER MAP4K3 VWDE TMEM185A INAVA PXDNL C7orf33 SPTAN1 PTPRZ1 GK2 GATA4 SIGLEC1 CACNA1H KIF1A FAM107A FCN1 ANKRD66 VSIG4 MLXIPL OR2A12 LRRN4 CAVIN4 TFAP2A GASK1A CD86 SCN3A CAMTA1 OTOF DNAH11 PRSS48 LARP1 CPD TTC6 MAP4K4 MMAA ADGRL3 ZC3H12B CATSPERT CFAP54 CKAP4 MYH13 CORO2A ACTL6B DNAH7 CPLANE1 CFAP221 LCMT2 RNF213 NEGR1 FERMT1 TMEM234 CDK1 UPB1 CRYGC TMEM225B SCAND3 TIAM1 C7 CELA1 OPHN1 KRT79 ZFHX4 CPO SIMC1 NSD1 OR6A2 PPA2 RNASEH2A RELN TRPC3 GSDME RAI14 CITED1 ATP8B3 EZH1 LRPPRC ERC2 EFS ITGA8 ATF7IP2 AKNA DNAAF10
Column: PCMR-33-480-s003.xls-Supplementary_Table_3-Unnamed_5
Caption: mutations in all tumor specimens, including 1,819 SNVs, seven insertions, and 18 deletions (Table **S3**)  Click here for additional data file

Paper: PMC7217060
